Paper: PMC5573441
Source: Rummagene, which extracts columns of genes from supplementary tables. Genes are given as human symbols even where the study used another organism, and not in the table's order.

Column: fimmu-08-00966.nxml--Unnamed_0
Caption: b220, CD40, CD150, CD80, and CD86, inhibition (PD1, CD95, and TACI) and migration (CD62L, CXCR**3**)  Phenotypic marker frequencies in malaria-exposed and non-exposed individualsNot exposedIgGIgMb220PD1CD40CD95TACICD150CCR3CXCR3CD71CD62LCD80CD86
Genes (10): CCR3, CD40, CD80, CD86, CXCR3, FAS, SELL, SLAMF1, TFRC, TNFRSF13B
